Paper: PMC5461939
Source: Rummagene, which extracts columns of genes from supplementary tables. Genes are given as human symbols even where the study used another organism, and not in the table's order.

Column: CS-2017-0252.nxml--Gene_names
Caption: was performed using the iQ5 system (Bio–Rad, Hercules, CA) with the primers described in **Table 1**  Primers used in the present studyIL-1βIL-6TNF-αAtf4GRP78CHOPGAPDHVCAM-1ICAM-1
Genes (5): ICAM1, GAPDH, IL6, HSPA5, DDIT3
